Paper: PMC8678945 (part 1 of 2)
Source: Rummagene, which extracts columns of genes from supplementary tables. Genes are given as human symbols even where the study used another organism, and not in the table's order.

Column: CTM2-11-e653-s004.xlsx-Sheet1-Supplementary_Table_S4_Differentially_expressed_genes_in_cluster_5_B_cells_between_primary_and_drug-resistant_MM
Caption: cells were clustered into 12 clusters or four subgroups according to gene expression of M**S4**  Table S4  Click here for additional data file
Genes (22): ACTG1, BSG, BTG2, CCL4, CD27, CXCR4, DUSP2, EGR1, FNBP1, FRZB, HBD, HES1, HLA-A, HLA-DOB, IFI6, JUNB, PLPP5, PPIC, SLC25A5, SPAG4, SPINT2, TIMP1

Column: CTM2-11-e653-s003.xlsx-cluster_markers_Tcells-Supplementary_Table_S5_Differentially_expressed_genes_for_each_cellular_subtype_in_T_cells
Caption: then examined canonical T cell genes and DEGs for each subpopulation (Figure 3C; Table **S5**)  Table S5  Click here for additional data file
Genes (1428): AATF, ABCF1, ABI3, ABRACL, ACAA2, ACAT1, ACAT2, ACOT13, ACOT7, ACP1, ACTB, ACTG1, ACTL6A, ACTN4, ACTR2, ACTR3, ADA, ADAR, ADD3, ADRM1, ADSS2, AHSA1, AIF1, AKAP13, AKNA, AKR1B1, ALDOA, ALKBH7, ALOX5AP, ALYREF, ANAPC11, ANAPC15, ANP32A, ANP32B, ANP32E, ANXA1, ANXA2, ANXA2R, ANXA5, ANXA6, AP2S1, APBA2, APBB1IP, APMAP, APOBEC3C, APOBEC3G, APOL6, APPL1, AQP3, ARF1, ARGLU1, ARHGAP25, ARHGAP30, ARHGAP4, ARHGAP45, ARHGDIA, ARHGDIB, ARHGEF2, ARID5B, ARL4C, ARL6IP1, ARL6IP4, ARL6IP6, ARPC1B, ARPC2, ARPC3, ARPC4, ARPC5, ARPC5L, ARPP19, ASF1A, ASF1B, ASPM, ATAD2, ATAD5, ATIC, ATOX1, ATP1B3, ATP5F1A, ATP5F1B, ATP5F1C, ATP5F1D, ATP5F1E, ATP5IF1, ATP5MC1, ATP5MC3, ATP5MF, ATP5MG, ATP5MJ, ATP5PB, ATP5PF, ATP5PO, ATP6V0B, ATP6V0E2, ATRX, AURKAIP1, AURKB, B2M, BABAM1, BANF1, BATF, BAX, BAZ1A, BAZ1B, BCAP31, BCAS2, BCL2L12, BDP1, BEX3, BIRC3, BIRC5, BLOC1S1, BLOC1S2, BRCA2, BRD7, BRK1, BST2, BTG2, BTG3, BUB3, BUD23, BUD31, BZW1, C12orf75, C14orf119, C19orf25, C1QBP, C1orf162, C1orf21, C1orf56, C21orf58, C22orf39, CACYBP, CALM1, CALM2, CALM3, CALR, CAND1, CANX, CAP1, CAPRIN1, CAPZA1, CAPZB, CARD16, CARHSP1, CASP3, CASP4, CAST, CBX1, CBX3, CBX5, CCDC167, CCDC25, CCDC28A, CCDC28B, CCDC34, CCDC57, CCDC85B, CCL3, CCL4, CCL5, CCNA2, CCNB1, CCNB2, CCND3, CCNDBP1, CCR7, CCSER2, CCT2, CCT3, CCT4, CCT5, CCT6A, CCT7, CCT8, CD160, CD164, CD2, CD27, CD2BP2, CD320, CD38, CD3D, CD3E, CD3G, CD40LG, CD44, CD46, CD47, CD48, CD52, CD6, CD63, CD69, CD7, CD74, CD84, CD8A, CD8B, CD99, CDC123, CDC20, CDC25B, CDC42, CDC42SE1, CDC5L, CDCA4, CDCA7, CDCA7L, CDCA8, CDK1, CDK2AP2, CDK4, CDK5RAP2, CDKN1B, CDKN2A, CDKN2D, CDKN3, CDT1, CDV3, CENPE, CENPF, CENPH, CENPK, CENPM, CENPN, CENPU, CENPW, CEP55, CEP57, CEP78, CFL1, CHAF1A, CHCHD1, CHCHD10, CHCHD2, CHCHD7, CHD4, CHEK1, CHI3L2, CHMP2A, CHMP3, CHMP4B, CHMP5, CHST12, CHTOP, CIAO2A, CISD1, CISD2, CISD3, CKAP2, CKLF, CKS1B, CKS2, CLDND1, CLEC2B, CLEC2D, CLIC1, CLIC3, CLSPN, CLTA, CMC1, CMPK1, CMPK2, CMTM3, CNN2, CNPPD1, CNPY3, COA3, COA4, COMMD8, COPB1, COPE, COPS3, COPS9, CORO1A, CORO1B, COTL1, COX11, COX20, COX5A, COX5B, COX6A1, COX6B1, COX6C, COX7A2, COX7B, COX8A, CPSF3, CRELD2, CRIP1, CRIPT, CSNK2B, CSRP1, CST7, CTCF, CTDSPL2, CTSC, CTSS, CTSW, CXCR3, CXCR4, CYB5B, CYBA, CYC1, CYCS, CYRIB, DAD1, DAZAP1, DBF4, DBI, DCTN3, DCTPP1, DCXR, DDIT4, DDOST, DDT, DDX17, DDX24, DDX39A, DDX46, DDX5, DECR1, DEFA3, DEGS1, DEK, DENND2D, DHFR, DHX15, DHX9, DKC1, DNAJB11, DNAJC1, DNAJC15, DNAJC8, DNAJC9, DNMT1, DNPH1, DOK2, DPM3, DRAP1, DRG1, DTYMK, DUSP1, DUSP2, DUT, DYNC2I2, DYNLL1, DYNLT1, EBNA1BP2, EBP, EEF1A1, EEF1B2, EEF2, EFHD2, EIF2AK2, EIF2S2, EIF2S3, EIF3A, EIF3E, EIF3H, EIF3I, EIF3J, EIF4A1, EIF4A2, EIF4A3, EIF4EBP2, EIF4G1, EIF4G2, EIF4H, EIF5A, EIF5AL1, EIF6, ELAVL1, ELF1, ELOB, ELOC, ELOVL5, EMC6, EMP3, ENO1, ENSA, ENY2, EPSTI1, ERH, ERLEC1, ETFA, ETFB, ETHE1, ETS1, EVI2A, EXOSC3, EXOSC8, EZH2, EZR, FABP5, FAM107B, FAM111A, FAM133B, FAM3A, FANCI, FAS, FBXO25, FBXO5, FBXO7, FBXW5, FCGR3A, FDPS, FEN1, FERMT3, FGFBP2, FGFR1OP2, FH, FIBP, FKBP11, FKBP1A, FKBP3, FLNA, FMC1-LUC7L2, FNBP1, FNBP4, FNTA, FOS, FOXP1, FUBP1, FUS, FXR1, FXYD5, FYB1, FYN, GADD45GIP1, GAPDH, GAR1, GBP1, GBP2, GBP4, GBP5, GDI2, GET3, GGCT, GGH, GHITM, GID8, GIMAP1, GIMAP4, GIMAP5, GIMAP7, GINS2, GLIPR1, GLRX, GLRX3, GLRX5, GMFG, GMNN, GNAI2, GNB1, GNG2, GNG5, GNL2, GNLY, GOT2, GPATCH4, GPR171, GPR183, GPX1, GRB2, GRSF1, GSDMD, GSTK1, GSTO1, GSTP1, GTF3C6, GTSE1, GUK1, GYPC, GZMA, GZMB, GZMH, GZMK, GZMM, H1-10, H1-2, H1-3, H1-4, H1-5, H2AC14, H2AC17, H2AC20, H2AJ, H2AX, H2AZ1, H2AZ2, H3-3A, H3-3B, H4C3, HACD3, HADH, HADHA, HAT1, HAUS1, HAX1, HBA1, HBA2, HBB, HBG1, HCST, HDAC1, HDAC2, HDGF, HELLS, HELZ, HERC5, HIGD1A, HINT2, HIRIP3, HLA-A, HLA-B, HLA-C, HLA-DMA, HLA-DPA1, HLA-DPB1, HLA-DQB1, HLA-DRA, HLA-DRB1, HLA-DRB5, HLA-E, HLA-F, HMGA1, HMGB1, HMGB2, HMGB3, HMGN1, HMGN2, HMGN3, HMGXB4, HMMR, HNRNPA1, HNRNPA2B1, HNRNPA3, HNRNPAB, HNRNPC, HNRNPD, HNRNPF, HNRNPH1, HNRNPK, HNRNPM, HNRNPR, HNRNPU, HNRNPUL2, HOPX, HPRT1, HSBP1, HSD17B10, HSP90AA1, HSP90AB1, HSP90B1, HSPA4, HSPA5, HSPA8, HSPA9, HSPD1, HSPE1, HTATSF1, ID2, IDH2, IDI1, IER2, IFI16, IFI27L1, IFI27L2, IFI35, IFI44, IFI44L, IFI6, IFIT1, IFIT2, IFIT3, IFITM1, IFITM2, IFNG, IFT25, IGLL5, IL10RA, IL2RB, IL2RG, IL32, IL7R, ILF2, ILF3, ILK, ILKAP, IMMT, IMP3, IMPDH2, IQGAP1, IRF1, IRF7, IRF9, ISG15, ISG20, ISOC2, ITGA4, ITGAE, ITGB1, ITGB1BP1, ITGB2, ITGB3BP, ITM2A, ITM2C, ITPA, ITPKB, JAGN1, JAK1, JCHAIN, JKAMP, JPT1, JUN, JUNB, KCNAB2, KDM7A, KHDRBS1, KIF20B, KIF22, KLF2, KLF6, KLHDC3, KLRB1, KLRD1, KLRG1, KPNA2, KPNB1, KRAS, LAG3, LAGE3, LBR, LCK, LCP1, LDHA, LDHB, LDLRAP1, LEF1, LGALS1, LIG1, LIMD2, LIMS1, LITAF, LMAN1, LMAN2, LMNB1, LNPEP, LPAR6, LRCH4, LRP10, LRPAP1, LRRC59, LRRFIP1, LSM1, LSM2, LSM3, LSM4, LSM5, LSM7, LSP1, LTB, LY6E, LYAR, LYPLA1, LYRM4, LYST, MACF1, MACROH2A1, MAD2L1, MAD2L2, MAGOH, MAL, MANF, MAP1LC3B, MATK, MAZ, MBP, MCM3, MCM4, MCM5, MCM6, MCM7, MDH2, MEA1, MED30, METAP2, MGAT2, MIS18A, MIS18BP1, MKI67, MLEC, MMADHC, MOB1A, MPC2, MPHOSPH9, MPST, MRFAP1, MRPL11, MRPL12, MRPL13, MRPL14, MRPL15, MRPL18, MRPL21, MRPL22, MRPL23, MRPL27, MRPL28, MRPL3, MRPL37, MRPL43, MRPL47, MRPL51, MRPL52, MRPL54, MRPS10, MRPS11, MRPS12, MRPS14, MRPS15, MRPS16, MRPS18B, MRPS33, MRPS34, MRPS6, MSH2, MSH6, MSN, MT-ATP6, MT-CO1, MT-CO2, MT-CO3, MT-CYB, MT-ND1, MT-ND2, MT-ND3, MT-ND4, MT-ND5, MT1E, MT2A, MTCH2, MTF2, MTHFD1, MTHFD2, MTLN, MTPN, MX1, MX2, MYC, MYH9, MYL12A, MYL6, MYL6B, MYO1F, MYO1G, MZB1, MZT1, MZT2A, MZT2B, N4BP2L2, NAA38, NAA50, NABP2, NACA, NAP1L1, NARS1, NASP, NAXE, NCAPD2, NCAPD3, NCOR1, NDUFA1, NDUFA10, NDUFA12, NDUFA13, NDUFA2, NDUFA6, NDUFA9, NDUFAB1, NDUFB1, NDUFB10, NDUFB11, NDUFB2, NDUFB3, NDUFB4, NDUFB5, NDUFB6, NDUFB7, NDUFB9, NDUFC2, NDUFS6, NDUFS7, NDUFS8, NDUFV1, NDUFV2, NDUFV3, NEDD8, NELFE, NELL2, NFKBIA, NHERF1, NHP2, NKG7, NME1, NMI, NONO, NOP53, NOP56, NOSIP, NPM1, NR4A2, NRDC, NSD2, NT5C3A, NTAN1, NUB1, NUCB2, NUCKS1, NUCLEOLIN, NUDC, NUDT1, NUDT21, NUDT22, NUDT5, NUF2, NUP107, NUP37, NUP50, NUSAP1, NUTF2, OAS1, OAS2, OAZ1, ODC1, ODF2L, OPTN, ORC6, OSTC, OSTF1, P4HB, PA2G4, PABPC1, PABPN1, PAICS, PAPOLA, PARK7, PARP1, PARVG, PATL2, PAXX, PCBP1, PCLAF, PCMT1, PCNA, PDAP1, PDCD10, PDCD4, PDCD5, PDHA1, PDIA3, PDIA6, PET100, PEX2, PFDN4, PFN1, PGAM1, PGK1, PHB1, PHB2, PHF11, PHF19, PHPT1, PIGX, PIK3IP1, PIK3R1, PIM1, PIM2, PIN1, PIP4P1, PKM, PLAAT4, PLAC8, PLEK, PLP2, PLSCR1, PMVK, POLD2, POLD3, POLD4, POLE3, POLR2B, POLR2E, POLR2F, POLR2G, POLR2H, POLR2J, POLR2K, POLR2L, POLR3GL, POLR3K, POMP, POP4, POP7, PPA1, PPDPF, PPIA, PPIB, PPID, PPIF, PPIG, PPM1A, PPM1G, PPM1K, PPP1CA, PPP1R12A, PPP1R18, PPP2CA, PPP2R3C, PPP2R5C, PPP4C, PRC1, PRDM1, PRDX1, PRDX2, PRDX3, PRDX4, PRELID1, PRELID3B, PRF1, PRIM1, PRKACB, PRKAG2, PRKCB, PRKCH, PRKDC, PRPF19, PRPF38B, PRPF40A, PRR13, PSMA1, PSMA3, PSMA4, PSMA5, PSMA7, PSMB1, PSMB10, PSMB2, PSMB3, PSMB4, PSMB6, PSMB7, PSMB8, PSMB9, PSMC1, PSMC2, PSMC3, PSMC4, PSMC5, PSMD1, PSMD11, PSMD13, PSMD14, PSMD2, PSMD4, PSMD6, PSMD7, PSMD8, PSME1, PSME2, PSME3, PSME3IP1, PSMG3, PSTPIP1, PTGER2, PTGES3, PTMA, PTMS, PTP4A2, PTPN11, PTPN6, PTPN7, PTPRC, PTPRCAP, PTTG1, PYCARD, PYHIN1, PYURF, RAB11B, RAB27A, RAB29, RAB2A, RAB5IF, RAB8A, RABL6, RAC1, RAC2, RAD21, RAD23B, RALY, RAN, RANBP1, RAP1B, RAP2B, RBBP4, RBBP7, RBCK1, RBM17, RBM3, RBM39, RBM42, RBM8A, RBMX, RBX1, RCN2, RECQL, REEP5, RESF1, REX1BD, RFC1, RFC2, RFC4, RGS1, RGS10, RGS14, RHEB, RHOA, RHOC, RHOG, RNASEH2A, RNASEH2B, RNASEH2C, RNASET2, RNF113A, RNF149, RNF181, RNF19A, RNF213, RNPS1, ROMO1, RPA1, RPA3, RPIA, RPL10, RPL10A, RPL11, RPL12, RPL13, RPL14, RPL17, RPL18, RPL18A, RPL19, RPL21, RPL22, RPL22L1, RPL23, RPL23A, RPL24, RPL26L1, RPL29, RPL3, RPL30, RPL31, RPL32, RPL34, RPL35A, RPL36A, RPL37, RPL38, RPL39, RPL4, RPL5, RPL7, RPL9, RPLP0, RPLP2, RPP30, RPS10, RPS12, RPS13, RPS14, RPS15A, RPS16, RPS18, RPS19BP1, RPS2, RPS20, RPS23, RPS25, RPS26, RPS27, RPS27A, RPS27L, RPS28, RPS3A, RPS4X, RPS4Y1, RPS5, RPS6, RPS8, RPS9, RPSA, RPSA2, RRBP1, RRM1, RRM2, RRP7A, RSAD2, RSBN1L, RSRC2, RSRP1, RTCB, RTRAF, RUNX3, RUVBL1, RUVBL2, S100A10, S100A11, S100A4, S100A6, S1PR4, SAE1, SAMD3, SAMD9, SAMD9L, SAMHD1, SAR1A, SARAF, SASH3, SAT1, SCP2, SDF2L1, SDHB, SDHC, SDHD, SEC11A, SEC11C, SEC62, SELENOH, SELENOS, SELL, SELPLG, SERBP1, SERF2, SERPINB1, SET, SETX, SF3B1, SF3B2, SF3B4, SF3B5, SF3B6, SFPQ, SFT2D1, SH2D1A, SH3BGRL3, SH3GLB1, SH3KBP1, SHFL, SHISA5, SHKBP1, SIT1, SIVA1, SKA2, SLBP, SLC20A1, SLC25A3, SLC25A39, SLC25A5, SLC35B1, SLF1, SLFN5, SLIRP, SLTM, SLX9, SMARCA5, SMARCE1, SMC1A, SMC2, SMC3, SMC4, SMC6, SMCHD1, SMS, SNAP23, SNF8, SNRNP25, SNRNP40, SNRNP70, SNRPA, SNRPB, SNRPB2, SNRPC, SNRPD1, SNRPD3, SNRPE, SNRPF, SNRPG, SNU13, SNW1, SNX10, SNX17, SNX5, SNX6, SOCS1, SOCS3, SOD1, SON, SP100, SP110, SP140, SPCS3, SPEN, SPN, SPON2, SQOR, SREK1, SRGN, SRI, SRM, SRP14, SRP19, SRP72, SRP9, SRRM1, SRRM2, SRSF10, SRSF11, SRSF2, SRSF3, SRSF4, SRSF7, SRSF9, SS18L2, SSNA1, SSR3, SSR4, SSRP1, ST13, STAG2, STAT1, STK17A, STMN1, STMP1, STOM, STOML2, STRAP, SUB1, SUCLG1, SUMO1, SUMO2, SUMO3, SUPT16H, SUPT4H1, SUZ12, SYNCRIP, SYNE2, SYPL1, TACC3, TADA3, TAF12, TAF15, TAF9, TAGLN2, TALDO1, TANK, TAOK3, TAP1, TAPBP, TARS1, TBC1D10A, TBCB, TCEA1, TCF25, TCF7, TCP1, TERF2IP, TESC, TEX30, TFAM, TFDP1, THOC6, THRAP3, TIGIT, TIMM10, TIMM13, TIMM17A, TIMM8B, TIMP1, TIPRL, TK1, TKT, TLE5, TLN1, TM2D3, TMEM106C, TMEM123, TMEM126A, TMEM160, TMEM165, TMEM167A, TMEM230, TMEM50A, TMEM59, TMPO, TMSB10, TMSB4X, TMX1, TNFAIP8, TNFSF10, TNIP1, TOMM22, TOMM40, TOP1, TOP2A, TOPBP1, TOR1AIP1, TPGS2, TPI1, TPM3, TPM4, TPR, TPT1, TPX2, TRA2B, TRABD, TRADD, TRAF3IP3, TRAPPC1, TRAPPC2L, TRAPPC3, TRAPPC4, TRAT1, TRIM22, TROAP, TSC22D3, TSC22D4, TSEN54, TSHZ2, TSLIG1, TSPO, TTF2, TUBA1B, TUBA1C, TUBA4A, TUBB, TUBB4B, TUFM, TWF2, TXN, TXN2, TXNDC17, TXNIP, TXNL4A, TYMP, TYMS, TYROBP, U2AF1, UBB, UBC, UBE2A, UBE2C, UBE2I, UBE2K, UBE2L3, UBE2L6, UBE2N, UBE2S, UBE2T, UBE2V2, UBE3A, UCHL5, UCP2, UFD1, UQCC2, UQCR10, UQCRC1, UQCRFS1, UQCRH, UQCRQ, USP1, USP18, USP48, UTP11, UTS2, VAMP5, VAMP8, VCP, VDAC1, VDAC3, VIM, VPS29, VRK1, WBP11, WDR1, WDR76, WIPF1, WNK1, XAF1, XCL1, XCL2, XPA, XPO1, XRCC5, XRCC6, XRN2, YBX1, YEATS4, YPEL3, YWHAB, YWHAE, YWHAH, YWHAQ, YWHAZ, ZC3H15, ZCCHC9, ZCRB1, ZEB2, ZFP36, ZFP36L1, ZFP36L2, ZNF207, ZNF92, ZNHIT1, ZWINT

Column: CTM2-11-e653-s005.xlsx-cluster_markers_Myeloid-Supplementary_Table_S6_Differentially_expressed_genes_for_each_cellular_subtype_in_myeloid_cells
Caption: or two subsets of CD14 and CD16 myeloid cells (Figure 3F and G; Table **S6**)  Table S6  Click here for additional data file
Genes (1224): A1BG, ABI3, ABRACL, ACAA1, ACRBP, ACTB, ACTG1, ACTN4, ADA, ADA2, ADAP2, ADGRE2, ADI1, ADISSP, AGTRAP, AHNAK, AHSP, AIF1, AIMP1, AIP, AK2, AKAP9, ALDH2, ALKBH7, ALOX5AP, AMD1, ANAPC11, ANAPC16, ANKRD12, ANKRD28, ANP32A, ANP32B, ANP32E, ANXA1, ANXA2, ANXA5, AOAH, AP1S2, AP3S1, APBB1IP, APEX1, APH1A, APLP2, APOBEC3A, APOC1, APOE, APP, APPL1, ARF1, ARF3, ARF5, ARHGAP30, ARHGDIB, ARID1A, ARID3A, ARID4B, ARL4C, ARL6IP1, ARL6IP5, ARPC1B, ARPC2, ARPC3, ARPC5, ARRB2, ASAH1, ATF4, ATF6B, ATG3, ATOX1, ATP1B1, ATP1B3, ATP5F1A, ATP5F1B, ATP5IF1, ATP5MC1, ATP5MC2, ATP5MC3, ATP5ME, ATP5MJ, ATRAID, AZU1, B2M, B4GALT1, BANF1, BASP1, BBLN, BBX, BCAP31, BCL11A, BCL2A1, BCLAF1, BEX3, BID, BIN2, BLNK, BLVRA, BLVRB, BRD2, BRK1, BST1, BST2, BTF3, BTG1, BTK, BUD23, C11orf58, C12orf57, C12orf75, C19orf38, C1QA, C1QB, C1QBP, C1QC, C1S, C1orf162, C5AR1, C9orf78, CALD1, CALHM6, CALM1, CALM2, CALM3, CALR, CAMTA1, CANX, CAPG, CAPZB, CARD16, CASP1, CASP4, CAT, CAVIN2, CBX3, CBX6, CCDC107, CCDC12, CCDC186, CCDC50, CCDC57, CCDC85B, CCDC88A, CCL3, CCL4, CCL5, CCND3, CCNI, CCNL1, CCR1, CCT2, CCT3, CCT4, CCT5, CD14, CD164, CD1C, CD1E, CD300A, CD300E, CD300LF, CD33, CD36, CD37, CD3D, CD3E, CD4, CD44, CD47, CD48, CD52, CD53, CD5L, CD63, CD68, CD69, CD74, CD79B, CD83, CD86, CD99, CDA, CDC40, CDC42, CDC42SE2, CDK2AP2, CDKN1A, CDKN1C, CDKN2D, CEBPB, CEBPD, CENPW, CFD, CFL1, CGGBP1, CHCHD10, CHCHD2, CHD9, CHLSN, CHMP1B, CHST12, CIAO2B, CIB1, CIRBP, CISD2, CITED2, CKAP4, CKS1B, CKS2, CLEC10A, CLEC11A, CLEC12A, CLEC2B, CLEC4A, CLEC4C, CLEC4E, CLIC3, CLN8, CLTA, CLU, CMC1, CMPK1, CMTM6, CNDP2, CNIH4, CNN2, CNPPD1, CNPY3, COMMD6, COMT, COPE, COPZ1, CORO1A, CORO1B, COTL1, COX16, COX5A, COX6C, COX7A2L, COX8A, COXFA4, CPPED1, CPVL, CREB5, CREBL2, CRIP1, CRTAP, CSF1R, CSF2RA, CSF2RB, CSF3R, CST3, CST7, CSTA, CSTB, CTSA, CTSB, CTSC, CTSD, CTSG, CTSH, CTSL, CTSS, CUX1, CX3CR1, CXCL12, CXCL16, CXCL2, CXCL8, CXCR3, CXCR4, CYB561A3, CYBB, CYCS, CYP1B1, CYRIB, CYSLTR1, CYTH4, CYTIP, DAB2, DAD1, DAP3, DAZAP2, DBI, DBNL, DCK, DCXR, DDAH2, DDIT4, DDOST, DDT, DDX21, DDX24, DDX3X, DEK, DERL3, DHRS7, DICER1, DNAJA1, DNAJB11, DNAJB9, DNAJC4, DNAJC7, DNAJC8, DNASE1L3, DNPH1, DNTTIP1, DOK2, DPYSL2, DRAM2, DRAP1, DSTN, DUSP1, DUSP2, DUSP6, DUT, DYNC1LI1, ECHS1, EEF1A1, EEF1B2, EEF1D, EEF2, EGR1, EIF1AX, EIF3D, EIF3E, EIF3F, EIF3H, EIF3I, EIF3J, EIF3K, EIF3L, EIF4A1, EIF4A3, EIF4G2, EIF4H, EIF5A, EIF5B, ELANE, ELOB, EMB, EMC6, EMC7, EMP3, ENHO, ENO1, EPSTI1, ERCC1, ERGIC3, ERH, ERICH1, ERP29, ETFB, ETHE1, ETS2, EVI2A, EVL, F13A1, FABP5, FAM110A, FAM133B, FAM162A, FBL, FCER1A, FCER1G, FCGR1A, FCGR3A, FCGRT, FERMT3, FEZ2, FGD2, FGL2, FGR, FKBP1A, FKBP2, FKBP8, FLNA, FOLR2, FOS, FOSB, FOSL2, FOXN3, FRZB, FSTL1, FTH1, FTL, FUS, FXYD5, G0S2, GABARAPL2, GADD45B, GAPDH, GAPT, GAS6, GBP1, GBP2, GBP4, GCA, GDI2, GGNBP2, GHITM, GIMAP4, GIMAP7, GLUL, GNAS, GNB2, GNG11, GNG2, GNG7, GNLY, GPBAR1, GPR183, GPR65, GPX1, GPX4, GRB2, GRN, GSN, GSTK1, GSTP1, GTF3A, GZMA, GZMB, GZMM, H2AC6, H2AJ, H2AZ1, H2AZ2, H2BC12, H4C3, HACD4, HAX1, HBA1, HBA2, HBB, HBD, HCK, HCLS1, HCST, HERPUD1, HES4, HIGD1A, HIGD2A, HINT1, HINT2, HLA-A, HLA-B, HLA-C, HLA-DMA, HLA-DMB, HLA-DPA1, HLA-DPB1, HLA-DQA1, HLA-DQA2, HLA-DQB1, HLA-DRA, HLA-DRB1, HLA-DRB5, HLA-E, HLA-F, HM13, HMGA1, HMGB1, HMGB2, HMGN1, HMGN2, HMGN3, HMOX1, HNMT, HNRNPA0, HNRNPA1, HNRNPA2B1, HNRNPA3, HNRNPAB, HNRNPD, HNRNPDL, HNRNPF, HNRNPH1, HNRNPK, HNRNPM, HNRNPR, HNRNPU, HRH2, HSP90AA1, HSP90AB1, HSP90B1, HSPA5, HSPA8, HSPB1, HSPE1, ICAM2, ICAM3, ID2, ID3, IDH2, IDH3A, IER2, IER3, IFI27, IFI27L2, IFI30, IFI44, IFI44L, IFI6, IFIT3, IFITM2, IFITM3, IFNAR2, IFNGR1, IGFBP7, IGFLR1, IGLL5, IGSF6, IK, IL10RA, IL16, IL1B, IL2RG, IL32, IL3RA, INSIG1, IQGAP2, IRF2, IRF2BP2, IRF7, IRF8, ISCU, ISG15, ISG20, ITGA4, ITGAE, ITGAL, ITGAM, ITGB1, ITGB2, ITM2B, ITM2C, JAK1, JAML, JCHAIN, JPT1, JUN, JUNB, JUND, KARS1, KCTD12, KLF10, KLF2, KLF3, KLF6, KLRB1, KLRD1, KRT10, KRTCAP2, KTN1, LAIR1, LAMP5, LAMTOR1, LAP3, LAPTM4A, LAT2, LBR, LDHA, LDHB, LEPR, LEPROT, LGALS1, LGALS2, LGALS3, LGALS3BP, LGALS9, LGMN, LILRA3, LILRA4, LILRA5, LILRB1, LILRB2, LILRB4, LIMD2, LIMS1, LIPA, LMAN1, LMAN2, LPAR6, LPL, LPXN, LRP1, LRPAP1, LRRC25, LRRFIP1, LSM14A, LSM3, LSM4, LSM5, LSM7, LSP1, LST1, LTAP1, LTB, LUC7L3, LY6E, LY86, LYN, LYRM4, LYST, LYZ, M6PR, MACROH2A1, MAFB, MANF, MAP1A, MAP3K8, MAPK14, MAPKAPK2, MAPKAPK3, MARCKS, MAT2A, MAX, MBNL1, MCL1, MDH2, MDK, MDM4, MEF2C, MEGF9, METTL9, MFSD1, MGST1, MGST2, MGST3, MIDN, MIF, MIF4GD, MIS18BP1, MLF2, MNDA, MORF4L2, MPEG1, MPHOSPH8, MPIG6B, MPO, MRPL23, MRPL3, MRPL33, MRPL36, MRPL51, MRPL57, MRPS33, MRPS6, MS4A4A, MS4A6A, MS4A7, MSRB1, MT-CO3, MT-ND4L, MT2A, MTDH, MTPN, MTSS1, MX1, MX2, MYADM, MYD88, MYDGF, MYH9, MYL12A, MYL12B, MYL6, MYL9, MYO1F, MYO1G, MZB1, MZT2A, MZT2B, NAA38, NAAA, NACA, NAGK, NAMPT, NAP1L1, NBPF10, NBPF15, NCF1, NCOA4, NDRG2, NDUFA12, NDUFAF3, NDUFB11, NDUFB4, NDUFB9, NDUFC1, NDUFC2, NDUFS6, NDUFV2, NFE2, NFKBIA, NGLY1, NHP2, NIBAN3, NINJ1, NKG7, NKTR, NMT1, NONO, NOP53, NOPCHAP1, NPC2, NPM1, NR4A1, NR4A2, NRGN, NT5C3A, NUCB2, NUCKS1, NUCLEOLIN, NUDT1, NUP214, OAS1, OAZ1, OAZ2, OFD1, OST4, OSTC, OTULINL, OXA1L, P2RY14, P4HB, PA2G4, PABPC1, PAG1, PAIP2, PAK1, PARK7, PARP1, PARP10, PARP14, PARP9, PARVG, PAXX, PCGF5, PCLAF, PCNA, PCSK7, PDCD4, PDCD6, PDIA3, PDIA4, PDIA6, PEBP1, PF4, PFN1, PGAM1, PGD, PGK1, PGRMC1, PHACTR1, PHB1, PHB2, PIK3AP1, PILRA, PIN1, PKIB, PKM, PLAAT3, PLAAT4, PLAC8, PLAUR, PLBD1, PLD4, PLEK, PLEKHO1, PLP2, PLSCR1, PLXDC2, PMAIP1, PMVK, PNISR, PNN, PNRC1, POLD4, POLR2E, POLR2I, POMP, POU2F2, PPA1, PPBP, PPDPF, PPIA, PPIB, PPIG, PPM1K, PPP1CA, PPP1CC, PPP1R14B, PPP1R2, PPP2R5C, PRCP, PRDX1, PRDX2, PRDX3, PRDX4, PRDX6, PRELID1, PRKCB, PRKDC, PRMT2, PRPF40A, PRRC2C, PRTN3, PSAP, PSENEN, PSMA3, PSMA4, PSMB1, PSMB7, PSMB8, PSMB9, PSMD8, PSME1, PSME2, PTAFR, PTCRA, PTGER4, PTGES3, PTGS2, PTMA, PTPN1, PTPN18, PTPN6, PTPRC, PTPRCAP, PTPRE, PTPRS, PTRHD1, PTTG1, QPCT, RAB11A, RAB11FIP1, RAB24, RAB31, RAB32, RAB8A, RABAC1, RABGAP1L, RAC1, RAC2, RACK1, RAD21, RAD23A, RALB, RAN, RANBP1, RAP1B, RAP2B, RB1, RBBP4, RBM3, RBP7, REL, RETN, RGS1, RGS10, RGS18, RGS19, RGS2, RHEX, RHOC, RHOF, RHOG, RIPOR2, RNASE2, RNASE6, RNASEH2C, RNASET2, RNF130, RNF145, RNF149, RNF213, RNF5, RNH1, ROMO1, RPA3, RPL10, RPL10A, RPL11, RPL12, RPL13, RPL13A, RPL14, RPL15, RPL17, RPL18, RPL18A, RPL19, RPL21, RPL22, RPL22L1, RPL23, RPL23A, RPL24, RPL27, RPL27A, RPL29, RPL3, RPL30, RPL31, RPL32, RPL34, RPL35, RPL35A, RPL36, RPL36A, RPL36AL, RPL37, RPL37A, RPL39, RPL4, RPL41, RPL5, RPL6, RPL7, RPL7A, RPL8, RPL9, RPLP0, RPLP1, RPLP2, RPN1, RPN2, RPS10, RPS11, RPS12, RPS13, RPS14, RPS15, RPS15A, RPS16, RPS18, RPS19, RPS2, RPS20, RPS21, RPS23, RPS24, RPS25, RPS26, RPS27, RPS27A, RPS28, RPS29, RPS3, RPS3A, RPS4X, RPS4Y1, RPS5, RPS6, RPS6KA4, RPS7, RPS8, RPSA, RPSA2, RRBP1, RSU1, RTF1, RTF2, RUNX2, S100A10, S100A11, S100A12, S100A4, S100A8, S100A9, S1PR4, SAMD9, SAMD9L, SAMHD1, SAMSN1, SAP18, SARAF, SAT1, SCIMP, SCN9A, SCNM1, SCO2, SCT, SDCBP, SDF2L1, SEC11C, SEC13, SEC61B, SEC61G, SEL1L3, SELENOM, SELENOP, SELENOS, SELENOW, SELL, SELPLG, SERBP1, SERINC3, SERPINA1, SERPINB1, SERPINF1, SERPING1, SET, SFPQ, SFT2D1, SFT2D2, SGK1, SH3BGRL, SHTN1, SIGLEC10, SINHCAF, SIT1, SIVA1, SLC11A1, SLC15A4, SLC20A1, SLC25A3, SLC25A5, SLC25A6, SLC2A3, SLC2A6, SLC31A2, SLC40A1, SLC44A1, SLC66A3, SLC7A7, SLC8A1, SLIRP, SMAP2, SMCO4, SMDT1, SMIM14, SMIM30, SMPD3, SNRNP25, SNRPB, SNRPD1, SNRPD2, SNRPD3, SNRPE, SNRPF, SNRPG, SNX18, SNX3, SNX6, SOCS3, SOD1, SON, SOX4, SP110, SPATS2L, SPCS1, SPCS2, SPCS3, SPI1, SPIB, SPINT2, SPN, SRGN, SRP14, SRP72, SRP9, SRRM2, SRSF2, SRSF3, SRSF5, SRSF6, SRSF7, SRSF9, SSR1, SSR3, SSR4, ST13, ST6GALNAC4, STAT1, STAT2, STMN1, STMP1, STX7, STXBP2, SUB1, SULF2, SUMO3, SVIP, SYK, SYNCRIP, SYNGR2, TACC1, TAGLN, TAGLN2, TALDO1, TAOK3, TAP1, TAX1BP1, TBCB, TBXAS1, TCEA1, TCF4, TCF7L2, TCIRG1, TESC, TFPI, TGFBI, THEMIS2, THRAP3, TIMM13, TIMP1, TLN1, TM9SF2, TMCO1, TMED10, TMED2, TMED9, TMEM109, TMEM141, TMEM14C, TMEM176A, TMEM176B, TMEM258, TMEM50A, TMPO, TMSB4X, TMT1A, TMX1, TNFAIP3, TNFRSF14, TNFRSF1B, TNFRSF21, TNFSF10, TNFSF13B, TNRC6B, TOMM20, TOMM22, TOMM7, TOP2A, TPM1, TPM2, TPM3, TPM4, TPP1, TPPP3, TPR, TPT1, TRA2B, TRABD, TRAF3IP3, TRAM1, TRIM22, TRMT112, TSC22D3, TSPAN13, TSPAN14, TSPO, TSTD1, TTC14, TTC3, TUBA1A, TUBA1B, TUBA4A, TUBB, TUBB1, TUBB4B, TUFM, TXN, TXNIP, TYMP, TYMS, TYROBP, U2AF1, UBB, UBC, UBE2C, UBE2D2, UBE2E2, UBE2J1, UBE2L6, UBL7, UBXN1, UCP2, UGCG, UGP2, UNC119, UQCRB, UQCRC2, UQCRH, UQCRQ, UTRN, UXT, VAMP2, VAMP5, VAMP8, VASP, VCAM1, VCAN, VCL, VDAC1, VDAC2, VIM, VMO1, VPS35, VSIR, WARS1, WASF2, WSB1, XAF1, XBP1, XRCC6, YBX1, YBX3, YPEL5, YWHAH, ZBED11, ZBTB7A, ZDHHC12, ZDHHC17, ZDHHC4, ZFAND5, ZFAT, ZFP36, ZFP36L1, ZFP36L2, ZNF22, ZNF706, ZRANB2
